Gene lists read by software from the paper's tables and supplementary files (Rummagene). Names were converted to human gene symbols, whatever the organism studied; row order is not kept.

Genes (25): CCL2, CCL27, CCL5, CCL7, CSF1, CSF3, CXCL1, CXCL8, CXCL9, HGF, IL10, IL13, IL16, IL17A, IL18, IL2, IL4, IL5, IL6, IL7, IL9, KITLG, MIF, TNFSF10, VEGFA
Column: 11357_2022_602_MOESM1_ESM.xlsx-Table_S1-Supplementary_table_1_The_associations_between_genetically_determined_inflammatory_markers_on_cognitive_performance_and_measures_of_brain_atrophy; 11357_2022_602_MOESM1_ESM.xlsx-Table_S2-Supplementary_table_2_The_associations_between_genetically_determined_inflammatory_markers_on_different_domains_of_cognitive_performance; 11357_2022_Article_602.nxml--Exposure
Caption: for instruments selection for the other 32 markers, F-statistics of individual variants ranged from **1**  Supplementary file1 (XLSX 183 kb)

Paper: PMC9616983
